Paper: PMC12249426
Gene lists read by software from the paper's tables and supplementary files (Rummagene). Names were converted to human gene symbols, whatever the organism studied; row order is not kept.

Column: cancers-17-02218.nxml-Table_2-Characteristic
Genes (9): APC, CDH1, GATA3, KEAP1, KMT2C, KRAS, NF1, PIK3CA, TP53
